Paper: PMC13502164
Source: Rummagene, which extracts columns of genes from supplementary tables. Genes are given as human symbols even where the study used another organism, and not in the table's order.

Column: jciinsight-11-198458-s296.xlsx-Mutation_frequencies-Unnamed_2
Genes (7): ZRSR2, SF3B1, TP53, U2AF1, CBL, ASXL1, PPM1D

Column: jciinsight-11-198458-s296.xlsx-Mutation_frequencies-Unnamed_3; jciinsight-11-198458-s296.xlsx-Mutation_frequencies-Unnamed_11
Genes (8): ASXL1, SF3B1, CBL, PPM1D, TET2, ZRSR2, TP53, U2AF1

Column: jciinsight-11-198458-s296.xlsx-Mutation_frequencies-Mutation_frquencies_in_rapid_progressors
Genes (5): TP53, ASXL1, PPM1D, TET2, SF3B1
